Gene lists read by software from the paper's tables and supplementary files (Rummagene). Names were converted to human gene symbols, whatever the organism studied; row order is not kept.

Genes (1674): A4GALT, AAK1, AAR2, ABCC1, ABCC4, ABCC5, ABCD1, ABCD4, ABCF2, ABCG4, ABCG8, ABHD2, ABL2, ABLIM2, ABO, ABR, ABTB1, ABTB2, ACACA, ACADS, ACE2, ACIN1, ACSS1, ACSS2, ACTR1A, ACVR1B, ACVR2B, ADAM19, ADAMTS14, ADAMTS16, ADAMTS17, ADAMTS18, ADAMTS8, ADARB2, ADCY1, ADCY9, ADGB, ADGRB1, ADGRG5, ADGRL3, ADIG, ADM, ADM2, ADORA1, ADORA2A, ADPRH, ADRA2C, ADRB1, AFAP1, AFF4, AGAP2, AGFG2, AGPAT4, AGRN, AHCYL2, AHNAK, AHRR, AIRIM, AJAP1, AKAP13, AKAP5, AKAP8, AKNA, AKT1S1, AKT2, ALDH1B1, ALG12, ALOX12, ALOX15B, ALPG, ALPI, ALPP, ALX4, AMER3, AMOTL1, AMPD3, AMZ1, ANGEL1, ANK1, ANKRD11, ANKRD23, ANKRD52, ANKRD54, ANKS1A, ANO1, ANTXR1, AP1G2, AP1M1, AP2A1, AP2A2, AP2B1, AP4S1, APBA1, APLP2, APMAP, APRT, AQP10, AQP2, AQP3, ARAP2, ARC, ARF3, ARF5, ARFGAP2, ARHGAP1, ARHGAP27, ARHGAP35, ARHGAP6, ARHGEF15, ARHGEF16, ARHGEF17, ARID5A, ARK2C, ARL16, ARL4C, ARMC5, ARMC7, ARNT2, ARPP21, ARRB1, ARRDC2, ARSD, ARVCF, AS3MT, ASB1, ASIC1, ASXL1, ATAD3B, ATCAY, ATG2B, ATOH8, ATOSB, ATP11A, ATP2B3, ATP2B4, ATP5F1D, ATP6V0A1, ATP6V0E2, ATP7B, ATP9A, ATRN, ATXN2L, ATXN7L3, AVPR2, AXIN1, B3GALT4, B3GALT6, B3GAT1, B3GNT8, B4GALT1, B4GALT2, B4GALT5, BAG1, BAHD1, BAIAP2L2, BCAR1, BCKDHA, BCL11B, BCL2, BCL2L1, BCL2L11, BCL2L2, BCL7A, BCL7C, BDH1, BICDL1, BICDL2, BIN3, BLTP3A, BMF, BMP8B, BMPR1B, BNC2, BORCS6, BPI, BRME1, BRSK2, BSPRY, BTBD9, C10orf67, C12orf57, C14orf180, C16orf54, C19orf12, C19orf25, C19orf47, C19orf53, C1QTNF12, C1QTNF4, C1orf21, C3orf18, C3orf62, C9orf152, CABIN1, CABLES1, CACFD1, CACNA1C, CACNA1D, CACNA1E, CACNA1I, CACNB1, CACNG3, CADM3, CADM4, CALHM1, CALHM2, CALM3, CALML3, CALN1, CAMKK2, CAMKV, CAPN5, CAPS, CASC3, CASKIN1, CASZ1, CAT, CAV3, CAVIN1, CBFA2T3, CBX2, CBX6, CBX7, CCDC137, CCDC149, CCDC43, CCDC6, CCDC69, CCDC88C, CCDC97, CCL13, CCL17, CCN4, CCND2, CCNJL, CCNL2, CCNP, CCR3, CCR7, CD101, CD151, CD226, CD244, CD247, CD276, CD320, CD34, CD4, CD55, CD59, CD6, CD82, CD84, CD99L2, CDC42BPA, CDC50B, CDCA5, CDK16, CDK5R2, CDKN2B, CDON, CDR2L, CDRT4, CEACAM6, CEL, CELF6, CENPA, CEP170B, CEP57, CERS3, CFAP57, CGNL1, CHD5, CHKA, CHMP1A, CHMP6, CHRNA2, CHRNA4, CHST10, CHST14, CHST15, CHST3, CHST8, CHTF8, CIB1, CILP2, CIMIP1, CIMIP5, CLBA1, CLCC1, CLCN4, CLCN5, CLDN11, CLDN2, CLEC16A, CLIP3, CLN8, CLSTN1, CLSTN2, CLU, CMTR1, CNIH2, CNN2, CNNM1, CNOT10, CNP, CNR1, COG3, COL14A1, COL23A1, COL26A1, COL6A2, COLGALT1, COQ4, COQ8B, CORO2B, CORO7, COXFA4L2, CPLX2, CPSF4, CPTP, CR1, CRAT, CREB3L3, CRHR1, CRIM1, CRISPLD2, CRTAP, CRY2, CSAD, CSF1R, CSNK1G2, CSRNP1, CST9, CTDSP1, CTDSPL, CTF1, CTSD, CUBN, CXCL9, CXCR5, CYB561, CYGB, CYLD, CYP11A1, CYP26B1, CYTH4, DAB2, DAGLA, DAPK1, DAPK2, DBN1, DCAF1, DCAF10, DCAF4L1, DCAF7, DCTPP1, DDAH1, DDAH2, DDX11, DDX23, DDX49, DDX54, DEF6, DEFB132, DENND3, DES, DESI1, DGAT1, DGCR2, DGKD, DGKQ, DGKZ, DHCR24, DHX33, DISC1, DKK2, DLGAP3, DLGAP4, DLST, DLX3, DMGDH, DMWD, DNAAF9, DNAJB1, DNAJB12, DNAJC14, DNAJC16, DNAL4, DNASE1L1, DNASE1L2, DNMT3B, DOK1, DOK2, DOK7, DPF2, DPP9, DRC4, DRG1, DSC3, DSTYK, DTD1, DTX1, DUS2, DUS3L, DUSP18, DUSP8, DUSP9, DYDC2, DYNC1LI2, E2F1, EARS2, ECE1, ECE2, ECH1, EDA, EDA2R, EDAR, EDC4, EDEM1, EFCAB12, EFCAB14, EFEMP2, EFHC1, EFNA3, EFNA4, EFNB2, EGR3, EHD1, EHD4, EHMT1, EIF2S1, EIF5A2, ELAVL1, ELAVL3, ELFN2, ELMOD3, ELOB, ELOF1, ELOVL2, ELOVL7, EMC1, EMC10, EN2, ENSA, EPB41L5, EPHA10, EPHB3, EPHB4, EPN3, ERBB2, ERBB4, ERF, ERMAP, ERMP1, ERN1, ERP29, ESR1, ESRP2, ESS2, EVC, EVI5, EXD2, EZH1, F11, FADS2, FAM124B, FAM131A, FAM131B, FAM151A, FAM163A, FAM167A, FAM20B, FAM219A, FAM3D, FAM43B, FAM78A, FAM89B, FANCA, FANCF, FARP2, FAXC, FBLIM1, FBLN7, FBRS, FBXL12, FBXL16, FBXL18, FBXL19, FBXO40, FBXO41, FBXO9, FBXW11, FBXW2, FBXW9, FCGR3B, FCRL5, FCRLA, FECH, FERMT1, FGD3, FGD6, FGF11, FGF17, FGF19, FGF23, FGFR1, FHIP2B, FIZ1, FKBP5, FLNC, FLYWCH1, FMNL3, FMOD, FNDC4, FNDC5, FOSL2, FOXO1, FOXO3, FOXP4, FRMD1, FRS2, FSCN1, FSHB, FSTL1, FTSJ1, FURIN, FUT4, FXR2, FXYD6, FZD4, FZD5, GABBR2, GABRA4, GABRB2, GALNT10, GALNT13, GALNT2, GAPDHS, GARRE1, GAS2L2, GATA4, GATAD2A, GC, GCK, GCM2, GDE1, GFER, GFOD1, GFRA1, GGA1, GGT6, GIGYF1, GIMAP8, GIT1, GJA5, GJB3, GJC2, GJD3, GLB1L2, GLI3, GLIS2, GMEB2, GNAO1, GNB2, GNB3, GNB5, GNG7, GOLGA2, GOLGA3, GOLGA7B, GON4L, GOSR2, GP9, GPATCH8, GPC1, GPD1, GPR158, GPR20, GPR26, GPR68, GPR83, GPRASP1, GRAMD1A, GRAMD2A, GRAMD4, GRIA1, GRIK3, GRIK5, GRK2, GRK3, GRK5, GSG1L, GSK3A, GTF2I, GTF3C4, GUCA1B, GZMM, H2AJ, H6PD, HABP2, HADHA, HAP1, HAPLN4, HAUS3, HBS1L, HCK, HDAC11, HDAC4, HECTD4, HEPACAM, HES2, HES6, HES7, HEXA, HEYL, HGS, HGSNAT, HIC2, HID1, HIF1AN, HIP1, HIP1R, HOOK1, HOXA3, HOXB3, HPCA, HPS1, HRH1, HRH3, HS1BP3, HS6ST2, HS6ST3, HSH2D, HSPA12A, HSPB7, HTRA3, HTT, HUNK, HYCC1, ICA1L, ICE2, ICMT, ID1, IFI27, IFIT5, IFNLR1, IFT57, IGF1, IGF2BP1, IGF2BP2, IGLL1, IGSF9B, IKBIP, IKBKB, IKZF4, IL13RA1, IL1R1, IL20RA, IL6R, ILF3, IMPDH1, INF2, ING4, INHBA, INHBB, INMT, INO80, INO80E, INPPL1, INSL3, INTS9, IQCE, IQCH, IRAG1, IRF8, IRF9, ISM1, ITFG2, ITGA3, ITGAX, ITPKA, ITPKB, ITPRIP, IVD, IYD, JMJD6, JPH2, JRK, JSRP1, KANK1, KANSL3, KAT2A, KAT5, KATNIP, KBTBD11, KCMF1, KCNAB1, KCNC4, KCNE1, KCNE4, KCNE5, KCNJ12, KCNJ5, KCNK13, KCNK5, KCNMA1, KCNQ1, KCNS1, KCTD11, KCTD15, KCTD2, KCTD20, KCTD21, KDELR1, KDM2A, KDM4A, KDM4B, KDM6B, KHNYN, KIAA0408, KIAA0513, KIAA0930, KIF16B, KIF1B, KIF26A, KIF5C, KIF6, KIT, KLF13, KLF15, KLHL21, KLHL25, KLHL26, KLHL42, KLK4, KLKB1, KLRK1, KMT5C, KNCN, KPNA6, KREMEN1, KRT79, KRT83, KRTAP17-1, KRTAP8-1, KSR2, L1CAM, LAD1, LAMC1, LAMC2, LAMC3, LAMTOR1, LARGE1, LARP1, LARS2, LASP1, LCP1, LDB3, LDLRAP1, LETM1, LGI3, LHFPL4, LIF, LILRB4, LIMCH1, LIMD2, LIMK1, LINGO1, LMF1, LMF2, LMOD1, LMTK2, LMX1B, LONRF2, LPCAT1, LRATD2, LRCH1, LRP4, LRRC15, LRRC3, LRRC32, LRRC4B, LRRC75A, LRRC8A, LSM14B, LSM4, LSMEM2, LSP1, LTBP4, LYL1, LYNX1, LYPD3, LYPLA2, LZTR1, LZTS1, LZTS2, MAFG, MAGEF1, MAML3, MAP2K7, MAP3K10, MAP3K12, MAP3K14, MAP3K3, MAP4K2, MAP6, MAPK11, MAPK1IP1L, MAPK8IP3, MAPKAPK2, MAPRE3, MARK4, MAST4, MAT1A, MAU2, MAZ, MBD3, MBD6, MC1R, MCAT, MDGA1, MED20, MED22, MED29, MED9, MEF2D, MEIS1, METTL8, MEX3A, MEX3D, MFN2, MFNG, MGAT3, MGLL, MICAL3, MIDEAS, MIEF2, MIMS2, MINK1, MITF, MKNK2, MLC1, MLLT1, MLLT6, MLPH, MLXIP, MLYCD, MMD2, MMP11, MMP14, MMP15, MMP19, MMP25, MNT, MNX1, MOBP, MPHOSPH6, MPP2, MRAS, MREG, MRGPRF, MRPL11, MRPL49, MRPS2, MRRF, MS4A15, MSI1, MSL1, MTF1, MTHFR, MTSS2, MTURN, MTUS2, MUC20, MUC6, MUL1, MVB12B, MVK, MXD4, MXRA7, MXRA8, MYBBP1A, MYBL2, MYCL, MYDGF, MYO1D, MYRF, MYRIP, N4BP3, NACC1, NAV1, NAV2, NBEA, NBEAL2, NCALD, NCAN, NCDN, NCLN, NCS1, NDRG1, NDST1, NECTIN1, NEU3, NEURL1, NEUROD2, NFATC1, NFIC, NFIX, NGEF, NIBAN2, NIPAL3, NKX2-3, NKX3-2, NLE1, NLN, NLRC5, NMNAT2, NMT1, NMUR1, NOL12, NOL6, NOS1AP, NOTCH1, NOTCH3, NPTX1, NPTXR, NR2C2, NRIP3, NSD2, NSFL1C, NSL1, NSMF, NT5DC3, NT5M, NTNG2, NTRK1, NTSR1, NUAK1, NUCB1, NUDCD3, NUDT18, NUMA1, NUP188, NYX, OAS3, OAZ2, OBI1, OCEL1, OLFML2A, OLIG2, ONECUT2, OPA3, OPN5, ORAI2, ORMDL3, OSBPL2, OSR2, OTOF, OTUD4, OVOL1, P2RY13, P3H1, PABPN1, PACS1, PACS2, PACSIN1, PADI2, PAGR1, PALD1, PALM, PAQR4, PAQR7, PARD6G, PASD1, PATL1, PAX8, PBRM1, PC, PCBP4, PCDH1, PCDH12, PCDHGA1, PCDHGA10, PCDHGA11, PCDHGA9, PCDHGB5, PCDHGB6, PCDHGB7, PCDHGC3, PCDHGC5, PCIF1, PCSK4, PDCD1, PDCD11, PDE1B, PDE1C, PDE2A, PDE3B, PDE4A, PDE6C, PDE6D, PDE6G, PDGFRB, PDK2, PDLIM2, PDLIM4, PDXK, PEAR1, PELI2, PELI3, PER1, PEX10, PFKFB2, PFKFB4, PFKL, PGAP3, PGLYRP4, PGPEP1, PGR, PGRMC2, PHAF1, PHC2, PHC3, PHETA2, PHF19, PHF2, PHF21A, PHF8, PHLPP1, PHLPP2, PHYHIP, PI4K2A, PIANP, PIGL, PIGO, PIGR, PIGS, PIGV, PIGZ, PIK3CD, PIK3R2, PIK3R3, PIM1, PIM3, PITHD1, PITPNA, PITPNM2, PLA2G15, PLA2G2F, PLA2G3, PLB1, PLCE1, PLD2, PLEC, PLEK, PLEKHJ1, PLIN4, PLK3, PLPP7, PLXDC1, PLXNA1, PLXNA3, PLXND1, PMEPA1, PMF1, PMP2, PNMA6A, PNMA8A, PODXL, POFUT2, POGZ, POLDIP2, POLL, POLR2J, POLR3K, POU2F2, POU3F1, PPARA, PPCDC, PPIL2, PPM1F, PPM1H, PPM1L, PPME1, PPP1R12B, PPP1R16B, PPP2R1B, PPP2R2C, PPP2R5B, PPP2R5D, PPP3R2, PPP6R1, PPTC7, PRDM15, PRDM2, PRDM8, PRELID3A, PRELP, PRKAA2, PRKAB2, PRKAG1, PRKCB, PRKCE, PRKN, PRKRIP1, PRMT1, PRMT5, PRR5, PRRC2B, PRUNE1, PSAPL1, PSD2, PSD4, PSKH1, PSMD2, PSME3, PTGER3, PTGES, PTGFR, PTGIR, PTGIS, PTK2B, PTK6, PTP4A1, PTPA, PTPDC1, PTPN3, PTPN7, PTPRN2, PTPRU, PXDC1, PYCR3, PYGB, QNG1, R3HCC1L, RAB11FIP1, RAB11FIP3, RAB11FIP5, RAB15, RAB1B, RAB31, RAB37, RAB3A, RAB3C, RAB3IP, RAB5B, RAB7A, RABIF, RAC3, RACGAP1, RAF1, RAI1, RALA, RALGPS1, RANBP10, RANBP3, RANGAP1, RAPGEF1, RAPGEF2, RARA, RASA3, RASAL1, RASL12, RBBP9, RBFOX2, RBM15B, RBM33, RBSN, RCOR2, RCSD1, RECQL5, REM2, RETREG3, REXO1, RFT1, RFX1, RGMA, RGS11, RGS12, RGS3, RGS9, RGS9BP, RHBDL1, RHBDL3, RHCG, RHOC, RHOF, RHOG, RIBC1, RIC3, RIC8B, RILP, RIMKLA, RING1, RIPK1, RIPOR3, RITA1, RND1, RND2, RNF122, RNF141, RNF169, RNF181, RNF207, RNF215, RNF216, RNF26, RNF44, RNFT2, RNPEPL1, ROR1, RORC, RPA2, RPE, RPL13, RPL13A, RPN1, RPS23, RPS6KA3, RPS6KB1, RPS6KC1, RPS6KL1, RPTN, RPUSD1, RSAD1, RSL1D1, RSPO1, RSPO4, RSU1, RTEL1, RTF2, RTL10, RTN2, RTP1, RUFY1, RUNX1, RXRA, S100A3, S100A7A, S1PR2, S1PR3, SAMD12, SAMD14, SAP30BP, SCARF2, SCD, SCML2, SCN11A, SCN4A, SCN4B, SCPEP1, SCRT1, SCUBE1, SCUBE3, SDC4, SEC14L2, SEC61A1, SECTM1, SELENOI, SEMA3E, SEMA4B, SEMA4G, SEMA5A, SEMA6A, SEMA6C, SEMA7A, SERBP1, SERINC2, SETD7, SFRP1, SFRP5, SFTPC, SFXN3, SFXN5, SGPL1, SGSH, SGSM2, SGTA, SGTB, SH2B3, SH2D4A, SH3GL2, SH3PXD2A, SH3PXD2B, SH3RF3, SHANK3, SHE, SIDT2, SIRPA, SIRT6, SIX2, SIX5, SKA1, SKA3, SLAMF9, SLC10A2, SLC10A7, SLC11A1, SLC12A7, SLC12A9, SLC13A3, SLC16A3, SLC17A4, SLC1A2, SLC1A5, SLC22A12, SLC22A3, SLC22A6, SLC22A7, SLC23A2, SLC25A1, SLC25A10, SLC25A18, SLC25A25, SLC25A28, SLC25A42, SLC25A45, SLC27A1, SLC29A1, SLC29A4, SLC2A10, SLC2A4RG, SLC2A5, SLC2A8, SLC30A2, SLC30A3, SLC34A2, SLC36A1, SLC37A2, SLC38A12, SLC43A2, SLC44A2, SLC46A1, SLC4A4, SLC5A11, SLC66A1, SLC66A2, SLC6A17, SLC6A3, SLC6A6, SLC6A8, SLC6A9, SLC7A1, SLC8A1, SLC8A2, SLC8A3, SLC9A2, SLC9A8, SLCO2B1, SLF2, SLFN13, SLURP1, SLX4, SMAD2, SMCR8, SMG6, SMIM8, SMOC1, SMTNL1, SMURF1, SMYD5, SNAP47, SNPH, SNRPD3, SNTB2, SNX1, SNX11, SNX21, SNX22, SNX33, SNX9, SOCS1, SORBS3, SORCS2, SOX11, SOX4, SOX8, SPATA33, SPDYE1, SPN, SPNS2, SPOCK2, SPON2, SPOP, SPOUT1, SPRN, SPRY4, SPRYD3, SPTB, SPTLC2, SRC, SRCIN1, SREBF2, SRF, SRGAP2, SRGAP3, SRL, SRRM2, SRRM4, SRSF6, SS18L1, SSH2, SSR1, SSR3, SSTR1, ST3GAL2, ST3GAL3, ST6GALNAC5, ST7L, ST8SIA2, ST8SIA3, ST8SIA5, STAC2, STAT2, STAT5A, STIM1, STK24, STK35, STK36, STK38L, STMN3, STUB1, STUM, STX18, STX6, STXBP1, SUFU, SV2A, SVOP, SYN2, SYN3, SYNGAP1, SYNGR1, SYPL2, SYT11, SYT12, SYT7, SZRD1, TAB1, TAF5L, TAFA5, TAMALIN, TANC2, TANGO2, TAP2, TBC1D10B, TBC1D13, TBC1D14, TBC1D21, TBC1D22A, TBC1D2B, TBCD, TBKBP1, TBX1, TBX18, TCEANC2, TCF7, TEAD3, TEF, TFEB, TGFBR1, TGIF2, TGM2, THAP11, THNSL2, THRAP3, TICRR, TIFAB, TJP2, TK2, TLE2, TLN2, TLX3, TM2D2, TM7SF3, TMCC3, TMEM101, TMEM102, TMEM106A, TMEM121B, TMEM129, TMEM139, TMEM151A, TMEM154, TMEM181, TMEM184B, TMEM208, TMEM229B, TMEM237, TMEM242, TMEM245, TMEM248, TMEM25, TMEM266, TMEM40, TMEM43, TMEM63C, TMIE, TMPRSS13, TMPRSS3, TMTC1, TNF, TNFAIP1, TNFAIP2, TNFRSF13C, TNFRSF18, TNFSF15, TNN, TNPO1, TNRC6A, TNS1, TNS4, TOM1L2, TOR1A, TOR3A, TP53AIP1, TP53I11, TPPP, TPRN, TRABD, TRADD, TRAK2, TRAM2, TRANK1, TRAP1, TREML4, TRIM14, TRIM46, TRIM62, TRIM65, TRIM7, TRIM9, TRMT2A, TRMT9B, TRPM2, TRPV6, TSC1, TSC22D4, TSPAN18, TSPEAR, TSPO, TSPOAP1, TTC23, TTC31, TTC7A, TTC9, TTC9B, TTLL12, TTLL3, TTYH2, TULP4, TXLNA, TXN2, U2SURP, UAP1L1, UBE2G2, UBE2I, UBE2J2, UBE2L6, UBE2Z, UBFD1, UBL4A, UCK1, UCP3, UGGT1, UNC119B, UNC13A, UNC13D, UNC5A, USF1, USH1G, USP2, USP46, VASH1, VAV1, VAV2, VCP, VCPKMT, VDR, VEGFA, VGLL4, VIPR1, VPS13C, VPS26C, VPS36, VPS37C, VPS37D, VSIR, VTCN1, VWA1, WASF2, WDFY3, WDR33, WDR45B, WDR7, WDR83, WNT11, WNT4, WNT7B, WSCD2, WTIP, WWP2, XKR4, XPO4, XPO7, XRRA1, XYLT1, YJU2, YKT6, YOD1, YPEL1, YPEL4, YWHAG, ZBP1, ZBTB12, ZBTB34, ZBTB37, ZBTB39, ZBTB4, ZBTB40, ZBTB46, ZBTB47, ZBTB5, ZBTB7A, ZBTB7B, ZBTB7C, ZC3H7B, ZCCHC24, ZDHHC14, ZDHHC18, ZDHHC23, ZDHHC3, ZFAND3, ZFR2, ZFYVE1, ZFYVE27, ZFYVE28, ZHX3, ZIC1, ZMIZ2, ZMYND12, ZMYND8, ZNF106, ZNF185, ZNF213, ZNF275, ZNF280B, ZNF319, ZNF341, ZNF343, ZNF414, ZNF436, ZNF510, ZNF512B, ZNF518B, ZNF557, ZNF562, ZNF594, ZNF605, ZNF618, ZNF629, ZNF641, ZNF697, ZNF710, ZNF740, ZNF747, ZNF76, ZNF766, ZNF777, ZNF787, ZNF792, ZSCAN2, ZSCAN22
Column: 1471-2164-14-184-S4.xls-miR-331-3p_targets-NR2E3

Paper: PMC3610249 (part 3 of 3)
